Paper: PMC5819186
Gene lists read by software from the paper's tables and supplementary files (Rummagene). Names were converted to human gene symbols, whatever the organism studied; row order is not kept.

Column: 13040_2018_163_MOESM3_ESM.xlsx-Bladder_Cancer-Table_S3_Complete_DE_gene_lists_identified_by_joint_analysis
Caption: complete DE gene lists of the joint analysis could be viewed in Additional file **3**  Complete DE gene lists identified by joint analysis. (XLSX 81 kb)
Genes (551): A2M ABCA8 ABCB1 ABCG2 ABI3BP ACACB ACAT1 ACKR1 ACOT1 ACTG2 ACVRL1 ADAMTS1 ADAMTS8 ADAMTSL3 ADCY9 ADGRB3 ADH1A ADH1B ADH5 ADTRP AFF3 AGTR1 AHCYL2 AHNAK AKAP12 AKAP13 ALDH1A1 ALDH1A2 ALDH2 ALOX5AP AMPD1 ANG ANK2 ANPEP ANXA5 AOC3 AOX1 AP1S2 APBB2 AQP1 ARHGAP15 ARHGAP24 ARHGAP25 ARHGEF10 ARHGEF6 ARMCX1 ASPA ATP1A2 ATP2B4 AXL B2M BCHE BCL2L2 BDH2 BIN2 BMP5 BNC2 BTG1 C14orf132 C1QA C1orf21 C7 CAB39 CALCOCO2 CALM1 CASD1 CASP1 CASQ2 CAT CAV1 CAV2 CAVIN1 CAVIN2 CAVIN3 CBX7 CCDC69 CCL14 CCL2 CCL4 CCN2 CCPG1 CCSER2 CD160 CD1C CD1D CD247 CD302 CD33 CD37 CD48 CDO1 CELF2 CFD CGRRF1 CHN1 CIRBP CLCA4 CLDN5 CLEC10A CLEC1A CLEC3B CLEC4A CLEC7A CNBP CNN1 COL13A1 COL21A1 COL4A3 COLEC12 CORO2B COX7A1 CPA3 CPED1 CPQ CPVL CREB5 CRISPLD2 CRTAP CRY2 CRYAB CSRP1 CTSF CTSG CUTC CX3CL1 CXCL12 CYB5A CYBRD1 CYP27A1 CYP2U1 DAAM2 DACH1 DCHS1 DCN DDR2 DENND2A DES DIXDC1 DKK3 DMD DNAJB4 DNASE1L3 DOCK10 DOCK2 DPT DPYD DPYSL2 DSTN DUSP1 ECM2 EDNRA EDNRB EFEMP1 EGR1 EGR2 EIF1B EMCN EMP1 EMP3 ENPP2 ENTREP1 EPAS1 EPB41L2 EPB41L3 EPHX2 ESD ETF1 ETS1 F10 F13A1 F8 FABP4 FAM107A FAM117A FAM13B FAM8A1 FAS FAXDC2 FBLN5 FBXL7 FCER1A FCN1 FERMT2 FGF2 FGF7 FGFR4 FGL2 FHL1 FILIP1L FLNC FNBP1 FOS FOSB FOXF1 FOXF2 FXYD1 FXYD6 FYCO1 GABARAPL1 GAS6 GAS7 GHR GIMAP4 GIMAP5 GIMAP6 GNA14 GNAQ GNG11 GNG7 GPM6B GPR183 GPX3 GREM2 GSN GSTM5 GYPC GZMH HACD1 HDC HERC3 HLA-DMB HLA-DPA1 HLA-DPB1 HLA-DRA HLA-DRB3 HLA-DRB4 HLF HPGDS HSD17B6 HSPB2 HSPB6 HSPB7 HSPB8 IFFO1 IGFBP6 IK IL10RA IL11RA IL16 IL18R1 IL18RAP IL33 IL6ST IL7R IQGAP2 IRF8 ISCU ITGA10 ITGA8 ITGAL ITIH5 ITK ITM2A ITPR1 ITPRID2 JAK1 JAK2 JAM2 JAM3 JCHAIN KANK2 KAT2B KBTBD11 KCNJ8 KCNMB1 KCTD12 KIAA0513 KL KLF10 KLF13 KLF2 KLF4 KLF9 KLRB1 KLRD1 KLRK1 LAMA2 LAMC3 LCP2 LDB2 LEPR LGALS2 LHFPL6 LIFR LILRA2 LIMS2 LITAF LMBRD1 LMO3 LMOD1 LPAR1 LRRC2 LTBP4 LTC4S LY86 LYST LYVE1 MAGEH1 MAGI2 MAN1A1 MAOB MAPRE2 MBNL1 MEF2C MEIS1 MEIS2 MEOX2 MFAP4 MGLL MGP MITF MNDA MOAP1 MOB3B MPC1 MPP1 MT1E MT1M MTM1 MTMR9 MTUS1 MXRA7 MYH11 MYL6 MYL9 MYLK MYO1F MYOC MYOM2 MYOT NAALADL1 NAV3 NBEA NCAM1 NDN NDNF NES NIBAN1 NKG7 NR2F1 NR3C1 NR3C2 NR4A1 NR4A3 NTNG1 NTRK3 NUMB OGN OLFM1 OLFML1 OLFML2A OLFML3 OSBPL1A P2RX1 P2RY13 P2RY14 P3H2 PAFAH1B1 PAMR1 PARM1 PARVA PCOLCE2 PCSK5 PDCD4 PDE2A PDE4B PDE4D PDK4 PDLIM2 PDLIM3 PDZRN3 PDZRN4 PER1 PER3 PGM1 PGM5 PGR PHLPP2 PID1 PJA2 PKIG PLA2G4C PLA2G5 PLAGL1 PLCL1 PLCL2 PLN PLPP1 PLPP3 PLPPR4 PLSCR4 PMP22 PPARGC1A PPP1R12A PPP1R12B PPP1R16B PPP2CB PPP3CC PRF1 PRKCB PROS1 PTGDR PTGDS PTGER4 PTGIS PTGS1 PTH1R PTP4A1 PTPRN2 RAB11FIP2 RAB27A RAI2 RARRES2 RASGRP2 RASL12 RBMS3 RBP4 RCBTB2 RECK REEP1 REV3L RGL1 RGS13 RGS2 RGS5 RGS9 RIPOR2 RNASE4 RPL15 RPS6KA2 RRAD RUBCNL RUNDC3B RUNX1T1 S1PR1 SARAF SASH1 SASH3 SBSPON SCARA3 SDC2 SDHD SEC62 SELENOP SEMA3E SERINC1 SERPING1 SETBP1 SFRP1 SGCA SGCE SGK1 SH2B3 SH3BGRL SIK3 SLA SLC24A3 SLC25A4 SLC35A1 SLC46A3 SLC4A4 SLC6A16 SLCO2B1 SLIT2 SNCA SNRK SNX2 SOBP SOCS2 SORBS1 SORBS2 SOX17 SPARCL1 SPON1 SPOP SPRY1 SRGN SRI SRPX SSBP2 ST6GALNAC5 STARD13 STAT4 STOM STON1 STX11 STX12 STX2 STX8 STXBP6 SUSD6 SVIL SYNC SYNE1 SYNE3 SYNM TACC1 TAGLN TCEAL2 TCF21 TCF4 TCF7L1 TEK TGFB1I1 TGFBR2 TGFBR3 TIMP2 TLE4 TLR1 TLR3 TLR7 TMEM100 TMEM35A TMOD1 TNFRSF17 TNFSF12 TNS1 TNS2 TOX TPM1 TRIM22 TRPC6 TRPV2 TSC22D3 TSPAN2 TSPAN32 TSPAN4 TSPAN7 TSPYL1 TUBB6 TYROBP UBL3 UFSP2 UST UTRN VCL VIM VNN2 VSTM4 WFDC1 WLS YPEL5 ZBTB16 ZBTB20 ZCCHC24 ZDHHC14 ZEB1 ZEB2 ZFP36 ZFPM2 ZNF106

Column: 13040_2018_163_MOESM3_ESM.xlsx-Colorectal_Cancer-Gene
Caption: complete DE gene lists of the joint analysis could be viewed in Additional file **3**  Complete DE gene lists identified by joint analysis. (XLSX 81 kb)
Genes (122): ABCA8 ABCG2 ACACB ACAT1 ADAMTS1 ADAMTSL3 ADH1A ADH1B ADRB2 AGTR1 AHCYL2 AKAP7 ANK2 ANK3 AOC3 AOX1 ARMCX1 ASPA ATP1A2 BCHE BMP5 C7 CA4 CALCOCO2 CALM1 CAV1 CAVIN2 CBX7 CCDC69 CCL14 CDH19 CFD CIRBP CLEC3B CLU CXCL12 DAAM2 DENND2A DMD DNASE1L3 DPT EPB41L3 FABP4 FAM107A FHL1 FNBP1 FOXF2 FXYD1 GHR GNAQ GPM6B GPX3 GREM2 GSN HLF HSPB6 HSPB8 IL11RA IL6ST INPP5A IQGAP2 ITIH5 ITM2A JAM2 KAT2B KIAA0513 KLF4 KLF9 LMOD1 LYVE1 MBNL1 MEF2C MMP28 MT1M MTM1 MTMR9 NDN NR3C1 NR3C2 OGN OLFM1 OSBPL1A P2RY14 PDE2A PDK4 PDZRN4 PER1 PHLPP2 PIAS1 PID1 PJA2 PLPP1 PLPP3 PPP1R12B PPP2CB PRKCB PTGER4 RGS13 SASH1 SCNN1B SETBP1 SGK1 SLC4A4 SLCO2A1 SNRK SOCS2 SORBS1 SRPX STX12 SYNE3 SYNM TCEAL2 TCF21 TGFBR3 TLE4 TMEM100 TMEM35A TMOD1 TSC22D3 TSPAN7 ZBTB16 ZNF106

Column: 13040_2018_163_MOESM3_ESM.xlsx-NSCLC-Gene
Caption: complete DE gene lists of the joint analysis could be viewed in Additional file **3**  Complete DE gene lists identified by joint analysis. (XLSX 81 kb)
Genes (1077): A2M AAMDC ABCA3 ABCA6 ABCA8 ABCC9 ABCG1 ABCG2 ABHD5 ABHD6 ABI3BP ABLIM1 ABLIM3 ACACB ACADL ACAT1 ACE ACKR1 ACP5 ACTG2 ACVRL1 ADAMTS1 ADAMTS8 ADAMTSL3 ADARB1 ADCY9 ADD1 ADGRB3 ADGRE1 ADGRF5 ADGRL2 ADGRL3 ADH1A ADH1B ADH5 ADIRF ADRB2 ADTRP AGER AGO4 AGTPBP1 AGTR1 AGTR2 AHCYL2 AHNAK AK1 AKAP12 AKAP13 AKAP7 ALDH1A1 ALDH1A2 ALDH2 ALDH3B1 ALOX5 ALOX5AP AMOTL2 ANGPT1 ANK2 ANK3 ANKS1A ANOS1 ANXA11 ANXA3 AOC3 AOX1 AP1S2 APBB2 APC APOBR APOL3 APOLD1 AQP1 AQP4 ARAP1 ARAP2 ARAP3 ARGLU1 ARHGAP10 ARHGAP15 ARHGAP24 ARHGAP25 ARHGAP29 ARHGAP44 ARHGAP6 ARHGEF10 ARHGEF15 ARHGEF17 ARHGEF26 ARHGEF3 ARHGEF40 ARHGEF6 ARMCX1 ARMH3 ASPA ATP10A ATP1A2 ATP2B4 ATXN7 AXL BCHE BCL2L2 BDH2 BEX4 BIN2 BMP2 BMP5 BTG1 BTK BTN3A3 C14orf132 C1QA C1QB C1orf115 C1orf21 C4BPA C5AR1 C7 CA2 CA3 CA4 CACNA2D2 CADM1 CALCOCO1 CALCOCO2 CALCRL CALHM2 CALM1 CALM2 CALM3 CAMK2N1 CAPN3 CARD8 CASKIN2 CASP1 CASQ2 CASZ1 CAT CAV1 CAV2 CAVIN1 CAVIN2 CAVIN3 CBFA2T3 CBX7 CCDC102B CCDC68 CCDC69 CCDC92 CCL14 CCL23 CCN2 CCN5 CCND3 CCRL2 CCSER2 CD101 CD1C CD302 CD34 CD36 CD37 CD52 CD55 CD59 CD69 CD81 CD83 CD93 CDC42EP2 CDH13 CDH19 CDH5 CDKN1C CDO1 CEBPD CELF2 CEMIP2 CES1 CFD CFLAR CFP CHI3L2 CHN1 CHRDL1 CIRBP CITED2 CLDN18 CLDN5 CLEC10A CLEC1A CLEC3B CLIC2 CLIC3 CLIC5 CLU CNN1 COBL COL13A1 COL21A1 COL4A3 COL4A4 COLEC12 CORO2B COX7A1 CPA3 CPB2 CPEB3 CPED1 CPM CPQ CPVL CRBN CREB5 CREBL2 CRIM1 CRISPLD2 CRK CRTAC1 CRTAP CRY2 CRYAB CSF3R CSPG4 CSRP1 CTDSP1 CTDSPL CTIF CTNNAL1 CTSF CTSH CTSO CX3CL1 CX3CR1 CXCL12 CXCL2 CXCL3 CXCR2 CYB5A CYBRD1 CYLD CYP27A1 CYP4B1 CYRIA DAAM2 DAB2 DACH1 DAPK1 DAPK2 DCHS1 DCN DDR2 DENND2A DENND3 DENND4C DENND5A DES DHCR24 DIAPH2 DIXDC1 DKK2 DKK3 DLC1 DMD DMXL1 DNAJB4 DNASE1L3 DOCK2 DOCK4 DOCK6 DOCK9 DOK2 DPEP2 DPT DPYSL2 DRAM1 DSTN DUOX1 DUSP1 ECM2 EDN1 EDNRA EDNRB EFCC1 EFEMP1 EFNB2 EGFL7 EGR1 EGR2 EHD1 EHD2 EIF1 EIF1B EIF4EBP2 ELMO1 EMCN EML1 EMP1 EMP2 ENG ENTREP1 EOGT EPAS1 EPB41L2 EPB41L3 EPHX2 EPS15 ERBB4 ERG ESD ETF1 ETS2 ETV1 EZH1 F10 F8 FABP4 FADS3 FAM107A FAM110D FAM13B FAM184A FAT4 FAXDC2 FBLN1 FBLN5 FBP1 FBXL5 FBXL7 FCER1A FCER1G FCGRT FCN1 FCN3 FERMT2 FEZ1 FGF2 FGF7 FGFR4 FGR FHL1 FHL5 FIG4 FILIP1L FLI1 FLRT3 FLVCR2 FMO2 FNBP1 FOS FOSB FOXF1 FOXF2 FOXN3 FOXO1 FPR1 FRMD4A FRMD4B FRY FXYD1 FXYD6 FYCO1 FYN FZD4 GAB1 GAB2 GABARAPL1 GADD45B GARRE1 GAS6 GAS7 GATA2 GATA6 GDF10 GFOD1 GGA2 GGT1 GGTLC1 GHR GIMAP4 GIMAP5 GIMAP6 GIPC2 GJA4 GMFG GNA11 GNAQ GNG11 GORASP1 GPA33 GPC3 GPD1 GPD1L GPER1 GPM6A GPM6B GPR20 GPR65 GPRASP1 GPRC5A GPX3 GRIA1 GRK5 GSAP GSN GSTM5 GUCY1A1 GYPC H2AJ HACD1 HBA1 HBB HBD HBEGF HBG1 HBG2 HCK HDC HEBP1 HEG1 HERC1 HIGD1B HK3 HLA-DMA HLA-DPB1 HLA-DRB3 HLA-DRB4 HLA-E HLF HLX HOXA5 HPCAL1 HPGDS HPS5 HSD17B11 HSD17B4 HSD17B6 HSDL2 HSPB2 HSPB6 HSPB7 HSPB8 HYAL1 HYAL2 ICAM2 ID2 ID3 ID4 IFFO1 IFT57 IFT88 IL10RA IL11RA IL16 IL18R1 IL18RAP IL33 IL33R IL3RA IL6R IL6ST IL7R ILK INPP1 INPP5A INPP5K IP6K1 IQGAP2 IQSEC1 IRAK3 IRF8 ISCU ITGA10 ITGA5 ITGA8 ITGAL ITIH3 ITIH5 ITM2A ITM2B ITPKB ITPR1 ITPRID2 ITSN2 JAK2 JAM2 JCAD JUN KANK2 KANK3 KANSL1L KAT2B KAZN KCNA5 KCNAB1 KCNJ15 KCNJ8 KCNK3 KCTD12 KIAA0040 KIAA0513 KIF1C KL KLF10 KLF11 KLF13 KLF2 KLF4 KLF6 KLF9 KLRF1 KLRK1 LAMA2 LAMA4 LAMB2 LAMC3 LAMP3 LBH LCAT LDB2 LDLR LEFTY2 LEPR LHFPL6 LIFR LILRA2 LIMCH1 LIMS2 LMBRD1 LMCD1 LMO2 LMO7 LMOD1 LMTK1 LONP2 LPL LPXN LRRC2 LRRC32 LRRC36 LRRFIP1 LRRFIP2 LRRN3 LST1 LTA4H LTBP4 LTC4S LY86 LYST LYVE1 MACF1 MAFF MAGEH1 MAL MAN1A1 MAN1C1 MAN2A2 MAOA MAOB MAP3K3 MAP3K8 MAP4 MAPRE2 MARCO MAST3 MBNL1 MCAM MCOLN1 MECOM MECP2 MEF2A MEF2C MEIS1 MEIS2 MEOX2 MFAP4 MFNG MGLL MGP MICAL1 MID1IP1 MITF MME MMP19 MMP28 MMRN1 MMRN2 MNDA MOAP1 MOB3B MOCS1 MPDZ MPP1 MRC1 MS4A2 MSN MSR1 MSRA MT1E MT1M MTARC2 MTM1 MTMR9 MVB12B MXRA7 MYCT1 MYH10 MYH11 MYL9 MYLK MYO1F MYOC MYOM2 MYRF N4BP1 N4BP2L1 N4BP2L2 NAAA NAALADL1 NAV3 NCALD NCF2 NCOA1 NCOA4 NDEL1 NDN NDNF NDRG2 NEBL NEDD4L NEDD9 NEK7 NES NFASC NFATC1 NFATC3 NFKBIA NINJ2 NISCH NKG7 NLRP1 NOTCH4 NPR1 NPR2 NR2F1 NR3C1 NR3C2 NR4A1 NR4A3 NRGN NTRK3 NUMB NXF3 ODAM OGN OLFM1 OLFML1 OLFML2A OLFML3 OLR1 OSBPL11 OSBPL1A OTULINL P2RX1 P2RY13 P2RY14 P3H2 PALM PALM2AKAP2 PALMD PAPSS1 PAPSS2 PARVA PCDH12 PCDH17 PCDH9 PCDHGA1 PCDHGA10 PCDHGA11 PCDHGA12 PCDHGA2 PCDHGA3 PCDHGA4 PCDHGA5 PCDHGA6 PCDHGA7 PCDHGA9 PCDHGB1 PCDHGB2 PCDHGB3 PCDHGB4 PCDHGB5 PCDHGB6 PCDHGB7 PCDHGC3 PCDHGC4 PCDHGC5 PCF11 PCOLCE2 PCSK5 PCYOX1 PDE2A PDE8B PDGFB PDK4 PDLIM1 PDLIM2 PDLIM3 PDS5B PDZD2 PDZRN3 PDZRN4 PECAM1 PELO PER1 PF4 PGC PHACTR1 PHACTR2 PHF11 PHF2 PHLPP2 PIAS1 PID1 PIK3C2B PIK3R1 PILRA PINK1 PIP5K1B PITPNA PJA2 PKIG PKNOX2 PLA1A PLA2G1B PLA2G4C PLA2G5 PLAC8 PLAGL1 PLCE1 PLCL1 PLCL2 PLEKHO2 PLLP PLN PLPP1 PLPP3 PLPPR4 PLSCR4 PLXNA2 PMP22 PNPLA6 PNRC2 PODXL PPARG PPBP PPM1F PPP1R12B PPP1R15A PPP1R16B PPP2CB PPP2R5A PPP3CC PRELP PRF1 PRKCB PRKCH PRKCQ PRKCZ PROS1 PRX PTGDR PTGDS PTGER4 PTGFR PTGIR PTH1R PTPN21 PTPRB PTPRD PTPRM PTPRN2 PURA PXDC1 PZP QKI RAB11FIP1 RAB11FIP2 RAB14 RAI2 RAMP2 RAMP3 RAPGEF3 RAPGEF4 RASGRF1 RASGRP2 RASIP1 RASL12 RASSF2 RBMS3 RBP4 RCAN1 RCAN2 RCBTB2 RDX RECK REEP1 RETN RETREG1 REV3L RFTN1 RGCC RGL1 RGN RGS13 RGS2 RGS5 RGS9 RHOB RIN3 RIPOR1 RMDN3 RNASE1 RNASE4 RNF125 RNF13 RNH1 ROBO4 ROR1 RPGR RPS6KA2 RPS6KA5 RRAD RRAS RTN1 RUFY2 RUNX1T1 RXRA RXRG RYBP RYR2 S100A3 S100A4 S1PR1 S1PR4 SACM1L SAP18 SARAF SASH1 SATB1 SBSPON SCARA3 SCARF1 SCGB1A1 SCN1A SCN7A SCNN1B SDCBP SEC14L1 SECISBP2L SELE SELENBP1 SELENOP SELP SELPLG SEMA3E SEMA3G SEMA5A SEMA6A SERINC1 SERPINB6 SERPING1 SESN1 SETBP1 SFTPB SFTPC SFTPD SGCA SGCE SGCG SGK1 SH2B3 SH3BGRL SH3BP5 SH3GL3 SIDT2 SIK2 SIRPA SLA SLC11A1 SLC14A1 SLC15A3 SLC16A5 SLC19A3 SLC1A1 SLC24A3 SLC25A20 SLC26A2 SLC27A3 SLC31A2 SLC35A1 SLC39A8 SLC46A3 SLC66A2 SLC6A16 SLC6A4 SLC7A7 SLCO2A1 SLCO2B1 SLIT2 SLIT3 SLPI SMAD6 SMAD7 SMARCA2 SNCA SNRK SNX1 SNX2 SOBP SOCS2 SOD3 SORBS1 SOSTDC1 SOX17 SPARCL1 SPART SPOCK2 SPON1 SPOP SPRY2 SPRY4 SPTAN1 SPTBN1 SRPX ST6GALNAC5 ST7 STAC STARD13 STARD8 STAT5A STK10 STOM STON1 STX11 STX12 STX2 STX7 STXBP6 SULT1A1 SULT1A2 SUSD6 SYNC SYNE1 SYNE3 SYNM SYNPO TACC1 TAL1 TARP TBC1D2 TBC1D2B TBC1D4 TBX2 TBX3 TBX4 TBX5 TCEAL1 TCEAL2 TCF21 TCF4 TCF7L1 TEK TEX14 TEX2 TGFB1I1 TGFBR2 TGFBR3 THBD THEMIS2 THSD1 TIE1 TIMP3 TINF2 TJP1 TJP2 TLE4 TLR4 TLR7 TM6SF1 TMEM100 TMEM109 TMEM140 TMEM164 TMEM204 TMEM243 TMEM35A TMEM47 TMEM74B TMEM9B TMOD1 TMT1A TNFRSF1B TNFSF10 TNFSF12 TNFSF12-TNFSF13 TNFSF13 TNFSF14 TNNC1 TNS1 TNS2 TNS3 TNXB TPK1 TPPP TPPP3 TPT1 TRAK2 TRANK1 TRHDE TRIM22 TRPC6 TRPV2 TSC1 TSC22D3 TSPAN12 TSPAN4 TSPAN7 TSPYL1 TSTD2 TTN TUBB6 TYROBP UBA7 UBL3 ULK2 UNC13B UPK3B UST VAMP5 VCL VEGFD VGLL3 VIM VIP VIPR1 VPS13D VSIG4 VSTM4 VWF WASF3 WASHC2A WASHC2C WFDC1 WFS1 WIF1 WWC2 WWC3 WWTR1 XPC YPEL5 ZBED2 ZBTB16 ZBTB20 ZCCHC24 ZDHHC14 ZEB1 ZEB2 ZFP36 ZFPM2 ZHX3 ZMIZ1 ZNF106 ZNF331 ZNF423 ZSCAN18 ZYX ZZEF1

Column: 13040_2018_163_MOESM3_ESM.xlsx-AML-Gene
Caption: complete DE gene lists of the joint analysis could be viewed in Additional file **3**  Complete DE gene lists identified by joint analysis. (XLSX 81 kb)
Genes (296): ABCB1 ABCB4 ABCC5 ABHD5 ABLIM1 AKTIP ALDH1A1 AMPD3 ANK3 ANKHD1 ANKHD1-EIF4EBP3 ANXA3 APOL3 APP AREL1 ASNSD1 ATP6V0E2 ATP7A ATXN1 AUH BACH2 BICRAL BIN1 BLVRA BRD8 BTG2 BTN3A1 BTN3A2 BTN3A3 C4B CAB39 CAPRIN2 CASP8AP2 CAVIN2 CBR4 CBX1 CBX7 CCDC92 CCR7 CD160 CD27 CD59 CD79A CDKN1B CEMIP2 CEP15 CERK CHPT1 CLC CLIC2 CNOT1 CNOT6 COPB2 CPVL CREBL2 CRK CRLF3 CSF2RB CTDSP1 CTDSPL CTR9 CUL1 CUTC CYFIP2 DECR1 DGCR2 DNAJB9 DNAJC6 DPP8 DPYD DUSP11 DYNLT1 EEIG1 EIF4EBP3 ELOVL5 ENO2 ERGIC2 F2RL1 FAM111A FAM117A FAM13A FAM50B FBXW2 FCER1A FCMR FHL2 FIS1 FKBP11 FOXO1 FPR2 GABARAPL2 GARRE1 GATA1 GATA3 GBP1 GCA GCLM GNG11 GPRASP1 GSPT2 GTF2E1 GZMM HAUS4 HBA1 HBB HBD HEG1 HIVEP2 HPF1 IGF1R IKZF1 IL15 IL16 IL18RAP IP6K1 IRF2 ISG20 ITK ITPKB IVNS1ABP JADE1 JADE2 JAK1 KCNH2 KDM3B KIAA0040 KIF2A KLF1 KLRD1 KLRG1 LBH LBR LEF1 LPIN2 LRIF1 LRIG1 LTA4H LXN MAEA MAL MAML1 MAN1A1 MAP2K4 MAPRE2 MAT2B MBD4 MBOAT2 MEPCE MFAP1 MICAL2 MINPP1 MIS12 MKNK2 MMD MPHOSPH8 MRFAP1L1 MS4A1 MTMR1 MTMR4 MYH10 NAP1L3 NARF NCOA1 NDUFB3 NDUFB6 NEK7 NFE2 NFE2L2 NMRK1 NOTCH2 NSMCE4A NUP50 NUP62 NUP98 OBI1 OPTN ORC3 OXSR1 PAFAH1B1 PANK2 PBX1 PCDH9 PDCD10 PDCD4 PDE4B PELO PF4 PFKM PHF20 PIK3IP1 PIM2 PIP4K2A PIP5K1B PKIA PLAAT4 PLCL2 PLXNC1 PNRC1 POLD3 POU2AF1 PRDX2 PRKAR2B PRKCH PRKCQ PRKCZ PRKD3 PRUNE1 PTGS2 PUM2 PURA RALBP1 RAPGEF6 RASGRP1 RETREG1 RHOH RHOT1 RIPOR2 RNF111 RNF34 RPA1 RPP14 RSBN1 RTN1 RUBCNL RYBP S1PR4 SAP130 SART3 SCRN1 SCYL3 SDHA SEC62 SELL SERPINB9 SERPINE2 SGPP1 SKAP1 SMAD4 SNRPN SNX1 SOD2 SORL1 SP110 SP3 SRI SRP54 SRPK2 SRSF8 ST3GAL1 ST6GAL1 STAT3 STAT4 STAT5B SYNE1 SYNE2 TAB2 TACC3 TAF5 TAL1 TDP2 TERF2IP TFR2 TGDS TGFBI TJP2 TM2D3 TMEM140 TMEM204 TMEM243 TNFAIP8 TOPORS TPCN1 TPM1 TRAK2 TRANK1 TRIB2 TSPAN14 TSPYL5 TTC33 USP15 VCL VNN2 VOPP1 VPREB3 VPS13D WAPL WDR7 WIPF1 WWC3 XPC XRCC5 ZCCHC14 ZHX2 ZNF143 ZNF200 ZNF24

Column: 13040_2018_163_MOESM3_ESM.xlsx-Lung-TCF21
Caption: complete DE gene lists of the joint analysis could be viewed in Additional file **3**  Complete DE gene lists identified by joint analysis. (XLSX 81 kb)
Genes (912): A2M AAMDC ABCA3 ABCA6 ABCA8 ABCG1 ABCG2 ABHD5 ABHD6 ABLIM1 ABLIM3 ACACB ACADL ACAT1 ACE ACKR1 ACP5 ACTG2 ACVRL1 ADAMTS1 ADAMTS8 ADAMTSL3 ADARB1 ADCY9 ADD1 ADGRB3 ADGRE1 ADGRF5 ADGRL2 ADGRL3 ADH1A ADH1B ADIRF ADRB2 AGER AGTPBP1 AGTR1 AGTR2 AHNAK AK1 AKAP12 AKAP13 AKAP7 ALDH1A1 ALDH2 ALOX5 ALOX5AP AMOTL2 ANGPT1 ANK2 ANK3 ANKS1A ANOS1 ANXA11 ANXA3 AOC3 AOX1 AP1S2 APC APOBR APOL3 APOLD1 AQP1 AQP4 ARAP1 ARAP2 ARAP3 ARGLU1 ARHGAP15 ARHGAP24 ARHGAP25 ARHGAP29 ARHGAP44 ARHGAP6 ARHGEF10 ARHGEF15 ARHGEF17 ARHGEF26 ARHGEF3 ARHGEF40 ARHGEF6 ARMCX1 ARMH3 ASPA ATP10A ATP1A2 ATXN7 AXL BCHE BCL2L2 BEX4 BMP2 BMP5 BTG1 BTK C14orf132 C1orf115 C1orf21 C4BPA C5AR1 C7 CA2 CA3 CA4 CACNA2D2 CADM1 CALCOCO1 CALCOCO2 CALCRL CALHM2 CALM1 CALM2 CALM3 CAMK2N1 CAPN3 CARD8 CASKIN2 CASP1 CASQ2 CASZ1 CAT CAV1 CAV2 CAVIN1 CAVIN2 CAVIN3 CBFA2T3 CBX7 CCDC102B CCDC68 CCDC69 CCL14 CCL23 CCN5 CCND3 CCRL2 CD101 CD302 CD34 CD36 CD52 CD69 CD81 CD83 CD93 CDH13 CDH19 CDH5 CDKN1C CDO1 CEBPD CES1 CFD CFP CHI3L2 CHN1 CHRDL1 CIRBP CITED2 CLDN18 CLDN5 CLEC10A CLEC1A CLEC3B CLIC3 CLIC5 CLU CNN1 COL13A1 COL4A3 COLEC12 CORO2B COX7A1 CPA3 CPB2 CPQ CRBN CREBL2 CRIM1 CRK CRTAC1 CRY2 CRYAB CSF3R CSPG4 CSRP1 CTDSP1 CTDSPL CTIF CTNNAL1 CTSH CTSO CX3CR1 CXCL12 CXCL2 CXCL3 CYB5A CYBRD1 CYLD CYP27A1 CYP4B1 CYRIA DAAM2 DAB2 DACH1 DAPK1 DAPK2 DCHS1 DCN DDR2 DENND2A DENND3 DENND5A DES DIAPH2 DIXDC1 DKK2 DKK3 DLC1 DMD DMXL1 DNAJB4 DNASE1L3 DOCK4 DOCK6 DOCK9 DOK2 DPEP2 DPT DPYSL2 DRAM1 DUOX1 DUSP1 ECM2 EDN1 EDNRA EDNRB EFCC1 EFEMP1 EFNB2 EGFL7 EGR1 EGR2 EHD1 EHD2 EIF1 ELMO1 EMCN EML1 EMP1 EMP2 ENG ENTREP1 EOGT EPAS1 EPB41L2 EPB41L3 EPHX2 EPS15 ERBB4 ERG ESD ETF1 ETS2 ETV1 EZH1 F8 FABP4 FAM107A FAM13B FAM184A FAT4 FAXDC2 FBLN1 FBLN5 FBP1 FBXL5 FBXL7 FCGRT FCN3 FERMT2 FEZ1 FGF2 FGF7 FGFR4 FGR FHL1 FHL5 FIG4 FLI1 FLRT3 FLVCR2 FMO2 FNBP1 FOSB FOXF1 FOXF2 FOXN3 FOXO1 FRMD4A FRMD4B FRY FXYD1 FXYD6 FYN FZD4 GAB2 GABARAPL1 GADD45B GAS6 GAS7 GATA2 GATA6 GDF10 GFOD1 GGA2 GGT1 GGTLC1 GHR GIMAP4 GIMAP5 GIMAP6 GIPC2 GJA4 GMFG GNA11 GNAQ GNG11 GORASP1 GPA33 GPC3 GPD1 GPD1L GPER1 GPM6A GPM6B GPR20 GPRASP1 GPRC5A GPX3 GRIA1 GRK5 GSTM5 GUCY1A1 GYPC H2AJ HBA1 HBB HBD HBEGF HBG1 HBG2 HCK HDC HEG1 HERC1 HIGD1B HK3 HLA-E HLF HLX HOXA5 HPCAL1 HPGDS HPS5 HSD17B4 HSD17B6 HSDL2 HSPB2 HSPB6 HSPB8 HYAL1 HYAL2 ICAM2 ID2 ID3 ID4 IFFO1 IFT88 IL11RA IL18R1 IL18RAP IL33 IL33R IL3RA IL6R IL6ST IL7R ILK INPP1 INPP5A INPP5K IP6K1 IQGAP2 IQSEC1 IRAK3 ITGA10 ITGA5 ITGA8 ITGAL ITIH3 ITIH5 ITM2A ITPKB ITPR1 ITPRID2 ITSN2 JAM2 JCAD KANK2 KANK3 KANSL1L KAT2B KAZN KCNA5 KCNAB1 KCNJ15 KCNJ8 KCNK3 KCTD12 KIAA0040 KIAA0513 KIF1C KL KLF10 KLF11 KLF2 KLF4 KLF6 KLF9 KLRF1 LAMA2 LAMA4 LAMB2 LAMC3 LAMP3 LBH LCAT LDB2 LDLR LEPR LHFPL6 LIFR LILRA2 LIMCH1 LIMS2 LMBRD1 LMCD1 LMO2 LMO7 LMOD1 LONP2 LPL LRRC2 LRRC32 LRRC36 LRRFIP1 LRRFIP2 LRRN3 LST1 LTA4H LTBP4 LTC4S LY86 LYVE1 MACF1 MAFF MAL MAN1C1 MAOA MAOB MAP3K8 MAP4 MAPRE2 MARCO MAST3 MCOLN1 MECOM MECP2 MEF2A MEF2C MEIS1 MEIS2 MEOX2 MFAP4 MFNG MGLL MICAL1 MITF MME MMP19 MMP28 MMRN1 MMRN2 MOCS1 MPDZ MRC1 MS4A2 MSN MSR1 MSRA MT1E MT1M MTARC2 MTM1 MTMR9 MVB12B MYCT1 MYH10 MYH11 MYL9 MYLK MYO1F MYRF N4BP1 N4BP2L1 N4BP2L2 NAAA NAALADL1 NCALD NCF2 NCOA1 NCOA4 NDN NDNF NDRG2 NEBL NEDD4L NEDD9 NEK7 NES NFASC NFATC3 NFKBIA NINJ2 NISCH NLRP1 NOTCH4 NPR1 NPR2 NR2F1 NR3C1 NR3C2 NR4A1 NRGN NTRK3 NXF3 ODAM OGN OLFM1 OLFML1 OLFML2A OLFML3 OLR1 OSBPL11 OSBPL1A OTULINL P2RY13 P2RY14 P3H2 PALM PALM2AKAP2 PALMD PAPSS1 PAPSS2 PARVA PCDH12 PCDH17 PCDH9 PCDHGA1 PCDHGA10 PCDHGA11 PCDHGA12 PCDHGA2 PCDHGA3 PCDHGA4 PCDHGA5 PCDHGA6 PCDHGA7 PCDHGA9 PCDHGB1 PCDHGB2 PCDHGB3 PCDHGB4 PCDHGB5 PCDHGB6 PCDHGB7 PCDHGC3 PCDHGC4 PCDHGC5 PCF11 PCOLCE2 PCSK5 PCYOX1 PDE2A PDE8B PDGFB PDK4 PDLIM1 PDLIM2 PDLIM3 PDS5B PDZD2 PDZRN3 PDZRN4 PECAM1 PER1 PF4 PGC PHACTR1 PHACTR2 PHF2 PIAS1 PID1 PIK3C2B PIK3R1 PILRA PINK1 PIP5K1B PITPNA PJA2 PKIG PKNOX2 PLA1A PLA2G1B PLA2G4C PLA2G5 PLAC8 PLAGL1 PLCE1 PLCL1 PLEKHO2 PLLP PLPP3 PLSCR4 PLXNA2 PMP22 PNPLA6 PNRC2 PODXL PPARG PPBP PPM1F PPP1R12B PPP1R15A PPP1R16B PPP2CB PPP2R5A PPP3CC PRELP PRKCB PRKCH PRKCQ PRKCZ PROS1 PRX PTGDS PTGER4 PTGFR PTGIR PTH1R PTPN21 PTPRB PTPRD PTPRM PTPRN2 PURA PXDC1 PZP QKI RAB11FIP1 RAB11FIP2 RAB14 RAI2 RAMP2 RAMP3 RAPGEF4 RASGRF1 RASIP1 RASL12 RASSF2 RBMS3 RBP4 RCAN1 RCAN2 RCBTB2 RECK REEP1 RETN RETREG1 REV3L RFTN1 RGCC RGL1 RGN RGS13 RGS5 RGS9 RIN3 RIPOR1 RMDN3 RNASE4 RNH1 ROBO4 ROR1 RPGR RPS6KA2 RPS6KA5 RRAS RTN1 RUFY2 RUNX1T1 RXRA RXRG RYBP RYR2 S100A3 S100A4 S1PR1 SACM1L SAP18 SASH1 SATB1 SCARA3 SCARF1 SCN1A SCN7A SCNN1B SECISBP2L SELENBP1 SELENOP SELP SEMA3E SEMA3G SEMA5A SEMA6A SERINC1 SERPINB6 SERPING1 SESN1 SETBP1 SFTPB SFTPC SFTPD SGCE SGCG SGK1 SH2B3 SH3BGRL SH3BP5 SIDT2 SIK2 SLA SLC11A1 SLC14A1 SLC15A3 SLC19A3 SLC1A1 SLC25A20 SLC26A2 SLC27A3 SLC31A2 SLC35A1 SLC39A8 SLC46A3 SLC66A2 SLC6A4 SLC7A7 SLCO2A1 SLCO2B1 SLIT2 SLIT3 SLPI SMAD6 SMAD7 SMARCA2 SNCA SNRK SNX1 SOBP SOCS2 SOD3 SORBS1 SOSTDC1 SOX17 SPARCL1 SPOCK2 SPON1 SPRY4 SPTAN1 SPTBN1 SRPX ST7 STAC STARD13 STARD8 STAT5A STK10 STOM STON1 STX11 STX12 STX2 STXBP6 SULT1A1 SULT1A2 SYNC SYNE1 SYNE3 SYNM SYNPO TACC1 TAL1 TARP TBC1D2 TBX2 TBX3 TBX4 TBX5 TCEAL2 TCF4 TCF7L1 TEK TEX14 TGFB1I1 TGFBR2 TGFBR3 THBD THEMIS2 THSD1 TIE1 TIMP3 TJP1 TJP2 TLE4 TLR4 TM6SF1 TMEM100 TMEM140 TMEM204 TMEM35A TMEM47 TMEM74B TMEM9B TMOD1 TMT1A TNFRSF1B TNFSF12 TNFSF12-TNFSF13 TNFSF13 TNNC1 TNS1 TNS2 TNS3 TNXB TPK1 TPPP3 TPT1 TRAK2 TRHDE TRPC6 TRPV2 TSC1 TSC22D3 TSPAN4 TSPAN7 TTN TUBB6 TYROBP UBA7 UBL3 ULK2 UNC13B UPK3B UST VCL VEGFD VGLL3 VIM VIP VIPR1 VPS13D VSIG4 VSTM4 VWF WASF3 WASHC2A WASHC2C WFDC1 WFS1 WIF1 WWC2 WWC3 WWTR1 XPC YPEL5 ZBED2 ZBTB16 ZBTB20 ZCCHC24 ZDHHC14 ZEB1 ZEB2 ZFP36 ZFPM2 ZHX3 ZMIZ1 ZNF106 ZNF331 ZNF423 ZSCAN18 ZZEF1

Column: 13040_2018_163_MOESM3_ESM.xlsx-Pancreatic-Gene
Caption: complete DE gene lists of the joint analysis could be viewed in Additional file **3**  Complete DE gene lists identified by joint analysis. (XLSX 81 kb)
Genes (14): AKAP7 ARPC1A EEF2 GRB14 HOXB2 ID4 KCNMA1 LDOC1 LGALS2 MXRA5 REC8 SCARF1 SST UGT2B15

Column: 13040_2018_Article_163.nxml--Gene_Symbol
Caption: DE genes. In HD, we observed a much larger gain of power. Among top 2**5**  Posterior probability and rank comparison of 15 HD-related genes exclusively identified by joint analysis among top 1000 genesATP5BATP5F1ATP5G1ATP5JCLTACOX4I1NDUFA7NDUFA9NDUFB5NDUFB6POLR2KSLC25A5UQCRC1UQCRHVDAC2
Genes (15): ATP5F1B ATP5MC1 ATP5PB ATP5PF CLTA COX4I1 NDUFA7 NDUFA9 NDUFB5 NDUFB6 POLR2K SLC25A5 UQCRC1 UQCRH VDAC2
